Paper: PMC10548483
Source: Rummagene, which extracts columns of genes from supplementary tables. Genes are given as human symbols even where the study used another organism, and not in the table's order.

Column: Table_4.xlsx-immune-gene_list-Immune-related_gene_list
Caption: immune system interaction and response (74–76). The full immune-related gene list is provided in **Supplementary Table 4**  Click here for additional data file
Genes (272): ADORA2A, ALB, ALOX12B, ALOX15B, APAF1, ARG1, ARG2, B2M, B3GAT1, BAD, BAX, BCL10, BCL2, BCL2L1, BCL2L11, BCL6, BID, BIRC2, BIRC3, BIRC5, BIRC6, BIRC7, BTLA, BTN1A1, BTN2A2, BTN3A1, BTNL2, CADM1, CALR, CANX, CASP1, CASP10, CASP2, CASP3, CASP4, CASP5, CASP6, CASP7, CASP8, CASP9, CCL2, CCL22, CCL28, CCL3, CCL5, CD160, CD1A, CD1B, CD1C, CD1D, CD1E, CD200, CD200R1, CD226, CD244, CD27, CD274, CD276, CD28, CD40, CD40LG, CD47, CD48, CD70, CD74, CD80, CD86, CD96, CEACAM1, CFLAR, CIITA, CRTAM, CSF1, CSF2, CSF3, CTLA4, CTNNB1, CTSL, CTSS, CXCL12, CXCL17, CXCL5, CXCL8, CYCS, DFFA, DFFB, EBAG9, ENDOG, ENTPD1, ERAP1, ERAP2, FADD, FAS, FASLG, FURIN, GAPDH, GZMA, GZMB, GZMH, GZMK, GZMM, HAVCR2, HHLA2, HLA-A, HLA-B, HLA-C, HLA-DMA, HLA-DMB, HLA-DOA, HLA-DOB, HLA-DPA1, HLA-DPB1, HLA-DQA1, HLA-DQA2, HLA-DQB1, HLA-DRA, HLA-DRB1, HLA-DRB5, HLA-E, HLA-F, HLA-G, HRAS, HSP90AA1, HSP90AB1, HSP90B1, HSPA5, ICOS, ICOSLG, IDO1, IDO2, IFI30, IFNA1, IFNA17, IFNA2, IFNA7, IFNA8, IFNAR1, IFNAR2, IFNB1, IFNG, IFNGR1, IL10, IL13, IL33, IL4, IL6, JAK1, JAK2, JAK3, KIR2DL1, KIR2DL3, KIR2DL4, KIR3DL1, KIR3DL2, KIR3DL3, KLRB1, KLRC1, KLRC2, KLRD1, KLRF1, KLRG1, KLRK1, KRAS, LAG3, LAP3, LGALS1, LGALS3, LGALS9, LGMN, LILRB1, LILRB2, LNPEP, LTA, MCL1, MFGE8, MICA, MICB, MLKL, MPO, MR1, MYC, NECTIN2, NECTIN3, NLN, NLRC5, NOS1, NOS2, NOS3, NRAS, NRDC, NT5E, PDCD1, PDCD1LG2, PDIA2, PDIA3, PRF1, PSMB10, PSMB8, PSMB9, PSME1, PSME2, PSME3, PTEN, PTGS1, PTGS2, PVR, PVRIG, RAET1E, RAET1G, RAET1L, RFX5, RFXANK, RFXAP, RIPK1, RIPK3, SCAF11, SEC61A1, SEC61A2, SEC61B, SEC61G, SERPINB9, SIRPA, SOCS1, STAT1, TAP1, TAP2, TAPBP, TAPBPL, TDO2, TGFB1, TGFB2, TGFB3, THOP1, TIGIT, TMIGD2, TNF, TNFAIP8, TNFRSF10A, TNFRSF10B, TNFRSF10C, TNFRSF10D, TNFRSF12A, TNFRSF14, TNFRSF17, TNFRSF18, TNFRSF1A, TNFRSF1B, TNFRSF21, TNFRSF25, TNFRSF4, TNFRSF6B, TNFRSF9, TNFSF10, TNFSF12, TNFSF13B, TNFSF14, TNFSF15, TNFSF18, TNFSF4, TNFSF9, TPP2, TRADD, TRAF2, TSLP, TUBA1A, UGT1A1, ULBP1, ULBP2, ULBP3, VEGFA, VSIR, VTCN1

Column: Table_4.xlsx-immune-gene_list-Unnamed_1
Caption: immune system interaction and response (74–76). The full immune-related gene list is provided in **Supplementary Table 4**  Click here for additional data file
Genes (275): ADORA2A, ALB, ALOX12B, ALOX15B, APAF1, ARG1, ARG2, B2M, B3GAT1, BAD, BAX, BCL10, BCL2, BCL2L1, BCL2L11, BCL6, BID, BIRC2, BIRC3, BIRC5, BIRC6, BIRC7, BTLA, BTN1A1, BTN2A2, BTN3A1, BTNL2, CADM1, CALR, CANX, CASP1, CASP10, CASP12, CASP2, CASP3, CASP4, CASP5, CASP6, CASP7, CASP8, CASP9, CCL2, CCL22, CCL28, CCL3, CCL5, CD160, CD1A, CD1B, CD1C, CD1D, CD1E, CD200, CD200R1, CD226, CD244, CD27, CD274, CD276, CD28, CD40, CD40LG, CD47, CD48, CD70, CD74, CD80, CD86, CD96, CEACAM1, CFLAR, CIITA, CRTAM, CSF1, CSF2, CSF3, CTLA4, CTNNB1, CTSL, CTSS, CXCL12, CXCL17, CXCL5, CXCL8, CYCS, DFFA, DFFB, EBAG9, ENDOG, ENTPD1, ERAP1, ERAP2, FADD, FAS, FASLG, FURIN, GAPDH, GZMA, GZMB, GZMH, GZMK, GZMM, HAVCR2, HHLA2, HLA-A, HLA-B, HLA-C, HLA-DMA, HLA-DMB, HLA-DOA, HLA-DOB, HLA-DPA1, HLA-DPB1, HLA-DQA1, HLA-DQA2, HLA-DQB1, HLA-DRA, HLA-DRB1, HLA-DRB3, HLA-DRB4, HLA-DRB5, HLA-E, HLA-F, HLA-G, HRAS, HSP90AA1, HSP90AB1, HSP90B1, HSPA5, ICOS, ICOSLG, IDO1, IDO2, IFI30, IFNA1, IFNA17, IFNA2, IFNA7, IFNA8, IFNAR1, IFNAR2, IFNB1, IFNG, IFNGR1, IL10, IL13, IL33, IL4, IL6, JAK1, JAK2, JAK3, KIR2DL1, KIR2DL3, KIR2DL4, KIR3DL1, KIR3DL2, KIR3DL3, KLRB1, KLRC1, KLRC2, KLRD1, KLRF1, KLRG1, KLRK1, KRAS, LAG3, LAP3, LGALS1, LGALS3, LGALS9, LGMN, LILRB1, LILRB2, LNPEP, LTA, MCL1, MFGE8, MICA, MICB, MLKL, MPO, MR1, MYC, NECTIN2, NECTIN3, NLN, NLRC5, NOS1, NOS2, NOS3, NRAS, NRDC, NT5E, PDCD1, PDCD1LG2, PDIA2, PDIA3, PRF1, PSMB10, PSMB8, PSMB9, PSME1, PSME2, PSME3, PTEN, PTGS1, PTGS2, PVR, PVRIG, RAET1E, RAET1G, RAET1L, RFX5, RFXANK, RFXAP, RIPK1, RIPK3, SCAF11, SEC61A1, SEC61A2, SEC61B, SEC61G, SERPINB9, SIRPA, SOCS1, STAT1, TAP1, TAP2, TAPBP, TAPBPL, TDO2, TGFB1, TGFB2, TGFB3, THOP1, TIGIT, TMIGD2, TNF, TNFAIP8, TNFRSF10A, TNFRSF10B, TNFRSF10C, TNFRSF10D, TNFRSF12A, TNFRSF14, TNFRSF17, TNFRSF18, TNFRSF1A, TNFRSF1B, TNFRSF21, TNFRSF25, TNFRSF4, TNFRSF6B, TNFRSF9, TNFSF10, TNFSF12, TNFSF13B, TNFSF14, TNFSF15, TNFSF18, TNFSF4, TNFSF9, TPP2, TRADD, TRAF2, TSLP, TUBA1A, UGT1A1, ULBP1, ULBP2, ULBP3, VEGFA, VSIR, VTCN1

Column: Table_1.xlsx-DEGs-Unnamed_6
Caption: with all DEGs and the complete list of up-regulated GO terms is provided in **Supplementary Tables 1**  Click here for additional data file
Genes (545): ABCA3, ABCC6, ACACB, ACAN, ACOT11, ACOT6, ACTA1, ACTA2, ACTN2, ADAMTS15, ADAMTS18, ADAMTS4, ADAMTS5, ADAMTS9, ADAMTSL2, ADGRF1, ADGRF3, ADRA1B, ADRA1D, AFAP1, AK5, AMY1C, ANGPTL6, ANKH, ANKRD30B, ANKRD53, ANKRD55, ANKRD65, AOC2, AP3B2, APOD, AQP3, ARHGAP8, ARHGEF5, ARID3C, ARL13A, ASMT, ASPHD1, ATP2A1, ATP5MGL, AVIL, AVPR1A, AZU1, B3GAT2, B3GNT7, BAIAP2L2, BANK1, BHMT2, BMP8B, BPIFA1, BSPRY, C1QTNF3, C1RL, C1orf53, C2, C2CD4C, C2orf81, C3orf52, C6orf141, CACNA2D2, CACNG8, CALR3, CALY, CATSPERH, CCDC116, CCDC150, CCDC171, CCDC178, CCDC89, CD274, CDC45, CDC50B, CDH1, CDH13, CDK7, CDX1, CELF4, CENPP, CENPW, CEP41, CFAP91, CFTR, CHI3L2, CHIA, CHIT1, CHSY1, CIMAP1C, CKMT2, CLCNKA, CLDN4, CLDN7, CLEC11A, CLEC18A, CLEC18B, CLEC18C, CLEC4G, CNTNAP2, CNTNAP3C, COL11A2, COL12A1, COL14A1, COL15A1, COL19A1, COL8A1, COLGALT2, COMP, COPZ2, CPNE5, CPXM2, CRB3, CRISPLD1, CRYAB, CRYBA4, CSKMT, CTF1, CTSK, CXADR, CXCL12, CYB5A, CYP26B1, CYP27A1, CYP39A1, CYP7A1, CYTL1, DAB1, DCBLD2, DCLK2, DEPTOR, DGKG, DGKI, DHDH, DHH, DIAPH3, DMBT1, DNAJC6, DOK5, DPEP3, DPF3, DQX1, DRAM1, DRD1, DRD2, DRP2, DUOX1, EBF1, ECM2, EDNRA, EFNA1, ELAVL4, EME1, ENO3, ENPEP, ENPP1, ENPP5, EPB41L2, ERBB3, ERICH4, ERP27, ESRP2, ETV7, EVPL, F2, F5, FADS3, FAM178B, FAM186B, FAM78B, FAT3, FAXDC2, FBLL1, FBXO32, FBXW12, FCER2, FCGBP, FCN3, FFAR3, FLRT3, FMO1, FMO5, FNDC1, FOXB2, FOXQ1, FREM1, FTCDNL1, GAL, GALNT14, GARIN5A, GCNT3, GDF15, GDF3, GEN1, GLB1L3, GLIS3, GPR179, GRAMD1B, GRB7, GRIK2, GRIP2, GRK4, GRM2, GSC, GTF2H2C, GYG2, H1-1, H3C8, HAND2, HAPLN4, HAS1, HGFAC, HMBS, HOXB7, HR, IGDCC3, IGF1, IGF2BP3, IGFBP5, IGSF22, IGSF8, IL11, IL13RA2, IL17B, IL1RAPL2, IL20RB, IL36R, INAVA, INHBC, INSC, INSYN2A, IRF6, IRS1, ISLR, ITGA11, ITGA3, ITGA7, ITGB1BP2, ITGB3, JAKMIP2, JPH2, KALRN, KCNAB1, KCNB1, KCNH8, KCNJ10, KCNJ15, KIAA1549L, KIF6, KLHDC10, KLHDC8A, KLHL30, KNDC1, KRTCAP3, LAG3, LAMB3, LAMC2, LAMP3, LARP6, LEAP2, LGALS12, LGSN, LILRB3, LINGO1, LOXHD1, LPAR4, LRP2, LRRC69, LRRK2, LRRN4CL, LSMEM1, LSR, LTF, LVRN, LZTS3, MAGEL2, MAP1B, MAP3K21, MAPK12, MARCHF4, MARS1, MATN1, MATN2, MEDAG, MEGF10, MELTF, MEOX1, MEOX2, MIP, MLLT11, MLPH, MMP14, MMP15, MMP8, MMP9, MOV10L1, MRM1, MS4A15, MTCL1, MUC1, MUC21, MYH3, MYL11, MYL3, MYO16, MYO1H, MYT1L, NAGS, NALF1, NAPSA, NAT14, NCMAP, NEBL, NEXN, NGFR, NOPCHAP1, NOTCH4, NPB, NPFFR1, NPIPA8, NPIPB13, NPIPB15, NR1I2, NRK, NSG2, NT5M, NUDT8, NUTM2F, OAF, OGN, OIT3, OPN4, OR2B6, OR51E1, P2RX6, P4HA3, PCDH7, PCDHA11, PCDHA9, PCDHB3, PCDHB4, PCDHB5, PCDHB6, PCDHGA5, PCDHGA6, PCDHGA9, PCDHGC5, PCLAF, PDE1B, PDE2A, PDGFD, PDGFRA, PDGFRL, PDZK1IP1, PDZRN4, PGAM2, PGC, PHOSPHO1, PHOX2B, PIGA, PIMREG, PITX2, PKDCC, PKDREJ, PLA2G1B, PLA2G4E, PLCD1, PLEKHB1, PLGLB1, PLIN1, PLS1, POC1A, PODNL1, POLE2, POPDC2, POU2F3, PPEF2, PPM1L, PRKCB, PRKCZ, PROC, PRRG4, PRSS22, PRSS35, PRSS8, PTGER3, PTGES3L, PTGFR, PTH1R, PTPRH, PTS, PUDP, PYROXD2, RAB17, RAC3, RAMP1, RAPSN, RASL10B, RASSF7, RBM24, RBP7, REEP1, RFTN2, RGPD3, RHBDL2, RHCE, RHD, RHOBTB2, RNF112, RNF39, RORB, RPA4, RTKN2, RTN1, RUFY4, RYR3, S1PR5, SACK1D, SAP25, SAPCD1, SATB2, SCARA3, SCN1A, SCN2A, SCN4A, SCNN1A, SCTR, SDC2, SDR16C5, SEMA3D, SEPTIN5, SERPINA1, SFN, SFRP1, SFRP4, SFTPD, SH2D3A, SH3TC2, SHANK1, SHC4, SHF, SIX4, SKIC2, SLC15A1, SLC16A9, SLC22A14, SLC22A31, SLC24A3, SLC25A53, SLC26A7, SLC34A2, SLC35D3, SLC38A4, SLC44A5, SLC46A2, SLC52A1, SLC7A2, SLC9B2, SLCO1B3, SLCO1B3-SLCO1B7, SLCO4C1, SLCO5A1, SNCAIP, SOX11, SOX6, SPACDR, SPECC1, SPINT1, SPINT2, SPMAP2L, SRGAP1, SRPX, SRRM5, ST6GALNAC5, ST8SIA5, STAR, STARD10, STK32B, STRIP2, STYXL2, SV2B, SYCP3, SYN1, SYNE4, SYNPO2, SYT12, SYTL4, TACSTD2, TAP1, TBX18, TCEAL2, TENM3, TEX35, TFPI, THBS4, THY1, TIAM2, TIMP4, TMEM119, TMEM163, TMEM184C, TMEM198, TMEM255A, TMEM59L, TMEM92, TMPRSS13, TMPRSS2, TMPRSS3, TNFAIP6, TNFSF10, TNNC2, TPBGL, TPH2, TPM2, TPST1, TRIM17, TRIM58, TRIM72, TTC29, TTC39A, TUBA8, TUBB2B, UNC13A, UNC13C, UNC80, UROC1, VCAN, VIP, VXN, WDR27, WDR46, WFDC2, WFDC3, WIPF3, WNT3, WT1, YJEFN3, ZFHX4, ZIC5, ZNF154, ZNF165, ZNF257, ZNF385D, ZNF396, ZNF695, ZNF750, ZNF883, ZNF90

Column: Table_1.xlsx-DEGs-Unnamed_7
Caption: with all DEGs and the complete list of up-regulated GO terms is provided in **Supplementary Tables 1**  Click here for additional data file
Genes (546): ABCA3, ABCC6, ACACB, ACAN, ACOT11, ACOT6, ACTA1, ACTA2, ACTN2, ADAMTS15, ADAMTS18, ADAMTS4, ADAMTS5, ADAMTS9, ADAMTSL2, ADGRF1, ADGRF3, ADRA1B, ADRA1D, AFAP1, AK5, AMY1C, ANGPTL6, ANKH, ANKRD30B, ANKRD53, ANKRD55, ANKRD65, AOC2, AP3B2, APOD, AQP3, ARHGAP8, ARHGEF5, ARID3C, ARL13A, ASMT, ASPHD1, ATP2A1, ATP5MGL, AVIL, AVPR1A, AZU1, B3GAT2, B3GNT7, BAIAP2L2, BANK1, BHMT2, BMP8B, BPIFA1, BSPRY, C1QTNF3, C1RL, C1orf53, C2, C2CD4C, C2orf81, C3orf52, C6orf141, CACNA2D2, CACNG8, CALR3, CALY, CATSPERH, CCDC116, CCDC150, CCDC171, CCDC178, CCDC89, CD274, CDC45, CDC50B, CDH1, CDH13, CDK7, CDX1, CELF4, CENPP, CENPW, CEP41, CFAP91, CFTR, CHI3L2, CHIA, CHIT1, CHSY1, CIMAP1C, CKMT2, CLCNKA, CLDN4, CLDN7, CLEC11A, CLEC18A, CLEC18B, CLEC18C, CLEC4G, CNTNAP2, CNTNAP3C, COL11A2, COL12A1, COL14A1, COL15A1, COL19A1, COL8A1, COLGALT2, COMP, COPZ2, CPNE5, CPXM2, CRB3, CRISPLD1, CRYAB, CRYBA4, CSKMT, CTF1, CTSK, CXADR, CXCL12, CYB5A, CYP26B1, CYP27A1, CYP2D7, CYP39A1, CYP7A1, CYTL1, DAB1, DCBLD2, DCLK2, DEPTOR, DGKG, DGKI, DHDH, DHH, DIAPH3, DMBT1, DNAJC6, DOK5, DPEP3, DPF3, DQX1, DRAM1, DRD1, DRD2, DRP2, DUOX1, EBF1, ECM2, EDNRA, EFNA1, ELAVL4, EME1, ENO3, ENPEP, ENPP1, ENPP5, EPB41L2, ERBB3, ERICH4, ERP27, ESRP2, ETV7, EVPL, F2, F5, FADS3, FAM178B, FAM186B, FAM78B, FAT3, FAXDC2, FBLL1, FBXO32, FBXW12, FCER2, FCGBP, FCN3, FFAR3, FLRT3, FMO1, FMO5, FNDC1, FOXB2, FOXQ1, FREM1, FTCDNL1, GAL, GALNT14, GARIN5A, GCNT3, GDF15, GDF3, GEN1, GLB1L3, GLIS3, GPR179, GRAMD1B, GRB7, GRIK2, GRIP2, GRK4, GRM2, GSC, GTF2H2C, GYG2, H1-1, H3C8, HAND2, HAPLN4, HAS1, HGFAC, HMBS, HOXB7, HR, IGDCC3, IGF1, IGF2BP3, IGFBP5, IGSF22, IGSF8, IL11, IL13RA2, IL17B, IL1RAPL2, IL20RB, IL36R, INAVA, INHBC, INSC, INSYN2A, IRF6, IRS1, ISLR, ITGA11, ITGA3, ITGA7, ITGB1BP2, ITGB3, JAKMIP2, JPH2, KALRN, KCNAB1, KCNB1, KCNH8, KCNJ10, KCNJ15, KIAA1549L, KIF6, KLHDC10, KLHDC8A, KLHL30, KNDC1, KRTCAP3, LAG3, LAMB3, LAMC2, LAMP3, LARP6, LEAP2, LGALS12, LGSN, LILRB3, LINGO1, LOXHD1, LPAR4, LRP2, LRRC69, LRRK2, LRRN4CL, LSMEM1, LSR, LTF, LVRN, LZTS3, MAGEL2, MAP1B, MAP3K21, MAPK12, MARCHF4, MARS1, MATN1, MATN2, MEDAG, MEGF10, MELTF, MEOX1, MEOX2, MIP, MLLT11, MLPH, MMP14, MMP15, MMP8, MMP9, MOV10L1, MRM1, MS4A15, MTCL1, MUC1, MUC21, MYH3, MYL11, MYL3, MYO16, MYO1H, MYT1L, NAGS, NALF1, NAPSA, NAT14, NCMAP, NEBL, NEXN, NGFR, NOPCHAP1, NOTCH4, NPB, NPFFR1, NPIPA8, NPIPB13, NPIPB15, NR1I2, NRK, NSG2, NT5M, NUDT8, NUTM2F, OAF, OGN, OIT3, OPN4, OR2B6, OR51E1, P2RX6, P4HA3, PCDH7, PCDHA11, PCDHA9, PCDHB3, PCDHB4, PCDHB5, PCDHB6, PCDHGA5, PCDHGA6, PCDHGA9, PCDHGC5, PCLAF, PDE1B, PDE2A, PDGFD, PDGFRA, PDGFRL, PDZK1IP1, PDZRN4, PGAM2, PGC, PHOSPHO1, PHOX2B, PIGA, PIMREG, PITX2, PKDCC, PKDREJ, PLA2G1B, PLA2G4E, PLCD1, PLEKHB1, PLGLB1, PLIN1, PLS1, POC1A, PODNL1, POLE2, POPDC2, POU2F3, PPEF2, PPM1L, PRKCB, PRKCZ, PROC, PRRG4, PRSS22, PRSS35, PRSS8, PTGER3, PTGES3L, PTGFR, PTH1R, PTPRH, PTS, PUDP, PYROXD2, RAB17, RAC3, RAMP1, RAPSN, RASL10B, RASSF7, RBM24, RBP7, REEP1, RFTN2, RGPD3, RHBDL2, RHCE, RHD, RHOBTB2, RNF112, RNF39, RORB, RPA4, RTKN2, RTN1, RUFY4, RYR3, S1PR5, SACK1D, SAP25, SAPCD1, SATB2, SCARA3, SCN1A, SCN2A, SCN4A, SCNN1A, SCTR, SDC2, SDR16C5, SEMA3D, SEPTIN5, SERPINA1, SFN, SFRP1, SFRP4, SFTPD, SH2D3A, SH3TC2, SHANK1, SHC4, SHF, SIX4, SKIC2, SLC15A1, SLC16A9, SLC22A14, SLC22A31, SLC24A3, SLC25A53, SLC26A7, SLC34A2, SLC35D3, SLC38A4, SLC44A5, SLC46A2, SLC52A1, SLC7A2, SLC9B2, SLCO1B3, SLCO1B3-SLCO1B7, SLCO4C1, SLCO5A1, SNCAIP, SOX11, SOX6, SPACDR, SPECC1, SPINT1, SPINT2, SPMAP2L, SRGAP1, SRPX, SRRM5, ST6GALNAC5, ST8SIA5, STAR, STARD10, STK32B, STRIP2, STYXL2, SV2B, SYCP3, SYN1, SYNE4, SYNPO2, SYT12, SYTL4, TACSTD2, TAP1, TBX18, TCEAL2, TENM3, TEX35, TFPI, THBS4, THY1, TIAM2, TIMP4, TMEM119, TMEM163, TMEM184C, TMEM198, TMEM255A, TMEM59L, TMEM92, TMPRSS13, TMPRSS2, TMPRSS3, TNFAIP6, TNFSF10, TNNC2, TPBGL, TPH2, TPM2, TPST1, TRIM17, TRIM58, TRIM72, TTC29, TTC39A, TUBA8, TUBB2B, UNC13A, UNC13C, UNC80, UROC1, VCAN, VIP, VXN, WDR27, WDR46, WFDC2, WFDC3, WIPF3, WNT3, WT1, YJEFN3, ZFHX4, ZIC5, ZNF154, ZNF165, ZNF257, ZNF385D, ZNF396, ZNF695, ZNF750, ZNF883, ZNF90

Column: Table_3.xlsx-SARC028_analyzed_samples-Unnamed_1
Caption: The import and analysis of the available samples, 31 baseline and seven week-8 ( **Supplementary Table 3**)  Click here for additional data file
Genes (5): CS, HMBS, LIAS, MID1, STS
